Gene lists read by software from the paper's tables and supplementary files (Rummagene). Names were converted to human gene symbols, whatever the organism studied; row order is not kept.

Genes (8): KCNJ15, PDCL3, CTU1, CD96, DDB1, U2AF1L4, IP6K2, TRIM38
Column: Table_2.docx-0-Promer
Caption: Click here for additional data file

Paper: PMC8276675
